Paper: PMC13726557
Source: Rummagene, which extracts columns of genes from supplementary tables. Genes are given as human symbols even where the study used another organism, and not in the table's order.

Column: jciinsight-11-193744-s038.pdf-2-Target
Genes (6): CD27, CD4, CD8A, FCGR3B, IL7R, NCAM1

Column: jciinsight-11-193744-s038.pdf-3-Target
Genes (7): CD14, CD28, CD4, CD8A, FAS, IL7R, PTPRC

Column: jciinsight-11-193744-s038.pdf-4-Target
Genes (24): B3GAT1, BCL2, CCR4, CCR6, CCR7, CD14, CD19, CD27, CD4, CD8A, CTLA4, ENTPD1, FAS, ICOS, IKZF2, IL2RB, IL7R, KLRB1, KLRG1, LAIR1, NCAM1, PECAM1, THBD, TIGIT

Column: jciinsight-11-193744-s038.pdf-6-Target
Genes (6): CD27, CD33, CD4, CD8A, IL7R, NCAM1
